Source: Rummagene, which extracts columns of genes from supplementary tables. Genes are given as human symbols even where the study used another organism, and not in the table's order.

Genes (5): BRAF MGMT PTEN TERT TP53
Column: ijms-25-04438.nxml-Table_6-Gene_Mutation

Paper: PMC11050250
